Paper: PMC11256331
Gene lists read by software from the paper's tables and supplementary files (Rummagene). Names were converted to human gene symbols, whatever the organism studied; row order is not kept.

Column: ao4c02742.nxml-Table_1-formulations
Genes (10): F7, ATP5PF, F9, F12, F3, F2, F5, F8, F10, F11
